Paper: PMC11791645
Gene lists read by software from the paper's tables and supplementary files (Rummagene). Names were converted to human gene symbols, whatever the organism studied; row order is not kept.

Column: fimmu-15-1369619.nxml-Table_4-Cytokine_chemokine
Genes (6): CXCR4, IFNAR1, IL6, JAK1, STAT3, TYK2
